Gene lists read by software from the paper's tables and supplementary files (Rummagene). Names were converted to human gene symbols, whatever the organism studied; row order is not kept.

Genes (411): AACS AARSD1 ACLY ACSL3 ACTB ACTG1 ACTR3 ACVR1 ADIPOR2 ADK AEBP1 AGO2 AGT AKIRIN2 ALDH1B1 ALPL AMMECR1 AMOTL2 APEX1 ARL3 ARL5B ARL6 ARL6IP5 ASNS ATG5 B4GALNT3 BAIAP2L1 BAMBI BGLAP BIN1 BIRC2 BLM BMAL1 BMP2 BMP6 C11orf96 CA8 CAB39 CAB39L CAMK2A CAV2 CCDC80 CCN2 CD99 CDK2AP1 CEBPG CEP126 CFAP90 CFL2 CHAC1 CHAD CHST11 CILP CISH CLEC11A CLEC3A CMTM5 CNKSR3 CNMD CNN2 CNTN5 COA8 COBLL1 COL11A2 COL14A1 COL1A1 COL2A1 COL3A1 COL5A2 COL9A1 COL9A2 COLGALT2 CORIN CPA6 CPZ CSRNP1 CTDSP2 CTSK CXCL14 CYBRD1 CYP51A1 CYSTM1 CYTH1 DDIT3 DDIT4L DDX47 DEPDC5 DHCR24 DHCR7 DNAI3 DNAJB11 DSP DSTN DUSP14 DUSP18 DUSP2 DUSP5 DYRK3 ECM1 ECRG4 EDNRB EFHD1 EGR2 EHD3 EHD4 EIF5 ELOVL4 ENPP2 EPHA2 ERF ERRFI1 ESYT2 EXTL1 FAM107A FAM89A FBLN7 FBXO30 FCHSD2 FDFT1 FEM1B FERMT2 FGF2 FGFBP2 FIBIN FOSL1 FOXA3 FOXD1 FRZB FURIN GADD45A GALE GAR1 GAREM1 GAS6 GAST GBP3 GCNT1 GFRA3 GFUS GLIPR1 GMCL1 GPATCH2 GPCPD1 GPR87 GPRC5A GPX8 GTF2F2 H2AC19 HAPLN1 HAUS2 HDAC9 HDIP1 HK2 HMGCR HMGCS1 HMOX1 HOMER1 HS3ST3A1 HSPA5 IBSP IBTK IDI1 IGFBP7 IGSF11 IL11 IL17B IL33R INSIG1 IQCK ITGA6 ITM2B ITPRID2 ITPRIP JAK2 JPH1 KDELR3 KIAA0040 KIAA1549 KIFC3 KLHL5 KRAS LAMC2 LCA5 LDLRAD4 LMCD1 LONRF1 LPIN2 LRP4 LRRC27 LUM MAFF MANF MAP3K21 MAP3K4 MAP4K5 MAPK1IP1L MAPK6 MAPKAPK2 MAPRE1 MCL1 MCOLN2 MCRS1 MCUB MDFI MEF2C MEF2D MFGE8 MIDN MIEF2 MIS12 MLPH MOXD1 MPP4 MRPS11 MSMO1 MT-CO2 MT-ND2 MT-ND5 MT1E MTHFD1L MTHFD2 MTMR6 MVD MYC MYO1E NAE1 NDEL1 NEDD9 NEGR1 NEO1 NFATC1 NFATC2 NFIL3 NGF NSDHL NT5DC2 OGFOD1 OGN OMA1 OMD OTUD5 P3H2 PACSIN2 PALS2 PAPSS2 PARP8 PCK2 PCOLCE2 PCSK6 PDCD6 PDE12 PDIA4 PDLIM5 PDPN PDXP PEDS1 PELI1 PGM3 PHGDH PHOSPHO1 PHTF2 PIBF1 PID1 PIGA PIGZ PIK3R3 PIM1 PIP5K1A PITPNC1 PKIG PLEKHB1 PLK3 PLTP PMEPA1 PPA1 PPARD PPP1CB PRDX1 PRKG2 PSAP PTGER3 PTGS2 PTH1R PVR QNG1 RAB3GAP1 RAMP1 RAMP3 RAPGEF2 RARG RASD1 RBBP6 RBP4 RCAN3 RELT REXO2 RGCC RGS12 RHOB RHOD RIPK4 RNF144B RNF19A RRM2 SAMD4A SC5D SCARB1 SCIN SCN4B SDF2L1 SECISBP2L SELENOS SEMA7A SERPINA1 SERPINA3 SERPINA5 SERPINB8 SERPINE2 SESN2 SGMS2 SIAH2 SLC14A1 SLC19A2 SLC20A1 SLC22A17 SLC26A2 SLC2A1 SLC2A3 SLC30A1 SLC35B1 SLC38A1 SLC3A2 SLC44A2 SLC4A7 SLC6A9 SLC7A1 SLC7A5 SLC8A3 SLC9B2 SLC9D1 SLK SMAD7 SMOX SMPD3 SNORC SNRPA SOCS2 SOX8 SPARC SPINT2 SPP1 SPSB1 SQLE SREBF2 SRSF3 SRSF6 STARD4 STK17A STK26 STK38L STK39 STRAP SUV39H2 SYN2 SYT12 TAGLN TBC1D32 TBX1 TCHP TEAD4 TES TESK2 TEX11 TF TGIF1 THBS1 THBS3 THOC6 THRB TIAM2 TLCD3A TMEM70 TNC TNFRSF11B TNFRSF12A TPD52L1 TRA2A TRIB1 TRIM29 TRPV4 TSPAN5 TUBA1B TUSC3 TXNRD1 UBE2Q2 UCHL5 UGCG UNC5B USP11 USP53 VASP VIM VPS37B WDR1 WFDC1 WHRN WWP2 WWTR1 ZFYVE21 ZNF385B ZYX
Column: sj-xlsx-2-car-10.1177_19476035261418126.xlsx-Supplementary_Table_1_cyAC5_FC1-Supplementary_Table_2_Differentially_expressed_genes_DEGs_between_cluster_2_and_the_remaining_clusters; sj-xlsx-2-car-10.1177_19476035261418126.xlsx-Supplementary_Table_1_cyAC5_FC1-Supplementary_Table_2_Differentially_expressed_genes_DEGs_between_cluster_2_and_the_remaining_clusters

Paper: PMC12861400
